Paper: PMC6326954
Gene lists read by software from the paper's tables and supplementary files (Rummagene). Names were converted to human gene symbols, whatever the organism studied; row order is not kept.

Column: 41375_2018_Article_229.nxml--ENSEMBL_gene_ID
Caption: the ENSEMBL GRCh37 database. The list of genes associating with the top variants (Table **2**)  The top predictive variants and their associated genesGALNT2FLJ16341RP11–584P21.2SLC22A23ZFAND3RHOBTB2ZNF365OVCH2MPPED2FBXL3GNAO1ZNF737NTSR1MYO18B
Genes (12): ZNF365 RHOBTB2 SLC22A23 ZNF737 NTSR1 GALNT2 OVCH2 ZFAND3 FBXL3 MYO18B GNAO1 MPPED2
